Paper: PMC3230120
Gene lists read by software from the paper's tables and supplementary files (Rummagene). Names were converted to human gene symbols, whatever the organism studied; row order is not kept.

Column: v1.xml-Table_1-Example_ofmutated_geneb
Genes (12): MYC, CDH1, SOX3, KRAS, ARHGEF7, CASP10, CDKN2A, TP53, SMAD4, MAP4K3, LAMA1, ADAM11
